Paper: PMC7521138
Gene lists read by software from the paper's tables and supplementary files (Rummagene). Names were converted to human gene symbols, whatever the organism studied; row order is not kept.

Column: fpubh-08-00415.nxml--Biomarker; fpubh-08-00415.nxml--Unnamed_0
Caption: = 55, the participants were 39.0 years (SD = 8.1) and 94.4% were females. **Table 5**  Levels of immunological biomarkers in pg/ml after a night of sleep (morning fasting), after a day shift (afternoon not fasting), and after a night shift (morning not fasting) among shift working nurses (n = 55) in a within-subject designIL-1alphaIL-1betaIL-4IL-6IL-8IL-10IL-13MCP-1IFN-gammaTNF-alpha
Genes (7): IFNG IL6 IL4 IL10 CCL2 TNF IL13
